Gene lists read by software from the paper's tables and supplementary files (Rummagene). Names were converted to human gene symbols, whatever the organism studied; row order is not kept.

Genes (12): CIITA, CLMN, EFHD1, ELF5, FCRL5, GNA11, HIP1, LAPTM4A, P2RY6, PAH, RASEF, SPTBN5
Column: 40104_2023_890_MOESM9_ESM.xls-cytohubba_results_20hubs-Unnamed_2
Caption: with cytoHubba, we identified the top 20 hub variables, which are displayed in Fig. **5**  Additional file 9: Table S5. Full Maximal Clique Centralityranking of the 20 hub variables obtained with cytohubba

Genes (1495): A4GALT, ABAT, ABCB9, ABCC5, ABCG2, ABHD5, ABHD6, ABI3, ABL2, ABLIM3, ACACA, ACAD8, ACADVL, ACOT2, ACOX2, ACSL5, ACSL6, ACSS2, ACSS3, ACTR10, ACTRT3, ADA2, ADAM8, ADAMTS1, ADAMTS15, ADARB1, ADCY4, ADCY5, ADCY7, ADCY8, ADCY9, ADGRA2, ADGRA3, ADGRF1, ADGRF3, ADGRG6, ADGRL2, ADGRV1, ADIPOR2, ADPRH, ADSS1, AEBP1, AFF2, AFF3, AGA, AGAP1, AGFG1, AGTRAP, AHR, AICDA, AIF1, AIF1L, AIG1, AJUBA, AKAP7, ALDH1A2, ALS2CL, AMIGO2, AMOT, ANGEL1, ANGPTL4, ANKH, ANKRD29, ANKRD44, ANKRD50, ANKRD53, ANO10, ANP32A, ANPEP, ANXA11, ANXA3, ANXA6, AOC1, AOC2, AOX1, AP1M2, AP2M1, APEX1, APOL3, AQP9, ARC, ARFGEF3, ARFRP1, ARHGAP15, ARHGAP17, ARHGAP20, ARHGAP24, ARHGAP26, ARHGAP27, ARHGAP35, ARHGAP42, ARHGDIB, ARHGEF16, ARHGEF3, ARHGEF37, ARHGEF5, ARHGEF6, ARL1, ARL11, ARL14EPL, ARL6IP5, ARMC7, ARMCX3, ARMH4, ARSA, ARSK, ASAP2, ASB2, ASB8, ASIC3, ASL, ASPRV1, ASS1, ASXL1, ATAD1, ATAD2, ATG9A, ATOSB, ATOX1, ATP11A, ATP2B4, ATP2C2, ATP6AP1, ATP6V0A1, ATP8A1, ATP8B1, ATXN1L, AVPR2, AXDND1, AXL, AZGP1, B2M, B3GALT5, B3GLCT, B4GALNT3, BACE1, BAG1, BAG2, BAHCC1, BAIAP2, BANK1, BATF, BATF2, BCAR1, BCAR3, BCAS1, BCKDHA, BCL11A, BCOR, BEND7, BHLHE40, BHLHE41, BICD1, BIN2, BLK, BLNK, BLVRB, BNIPL, BOK, BPNT2, BRIX1, BRK1, BTC, BTF3, BTLA, BTN1A1, BTRC, C1QB, C1QC, C1QL1, C1QTNF5, CA8, CAB39, CACNA1I, CACNA2D1, CACNB2, CADM1, CALCOCO2, CALHM6, CALU, CAMSAP3, CAND2, CAPN6, CBFA2T3, CBLN3, CBR4, CCDC141, CCDC170, CCDC30, CCDC85C, CCDC9B, CCND2, CCR10, CD14, CD163, CD180, CD19, CD207, CD22, CD24, CD274, CD37, CD48, CD63, CD74, CD79A, CD79B, CD80, CD9, CDC42EP1, CDC42EP4, CDC50B, CDC5L, CDH5, CDK14, CDK3, CDKL2, CDKL5, CDR2L, CEACAM1, CELSR3, CEMIP2, CEP95, CFAP161, CFAP70, CFI, CFP, CGN, CHAF1B, CHD7, CHRM4, CIART, CIB1, CIDEA, CIITA, CKAP4, CKM, CLCN5, CLDN1, CLDN19, CLDN3, CLDN4, CLDN7, CLDN8, CLEC4D, CLEC4F, CLEC4G, CLMN, CLN5, CLTC, CMAS, CMIP, CMKLR1, CMTM4, CMTM7, CNDP1, CNKSR3, CNN3, CNOT12, COBL, COL4A1, COL4A2, COLEC12, COQ10A, COX15, COX7A2, CPAMD8, CPEB2, CPT1B, CPT1C, CRACR2B, CREB3L2, CREB3L4, CRELD1, CRIP1, CRISP3, CRK, CRNN, CRY2, CRYAB, CRYZ, CSN1S1, CSN2, CSN3, CSNK1G3, CSTB, CTF1, CTSB, CTSF, CUEDC1, CWC22, CXCL10, CXCL11, CXCL5, CXCL9, CXCR5, CYB561A3, CYBRD1, CYP27A1, CYP2S1, CYP3A5, CYSLTR1, DACT1, DAPK1, DAPP1, DBN1, DCBLD2, DCPH1, DDAH1, DDAH2, DDB2, DDX10, DDX21, DDX27, DENND1B, DENND5B, DEPDC5, DEPP1, DEPTOR, DERL3, DHH, DHRS7, DHRS9, DIP2C, DIRAS2, DMAC1, DMP1, DNAH7, DNAH9, DNAJB2, DNAJC12, DNAJC6, DNASE1L2, DNASE1L3, DOC2B, DOCK1, DOCK10, DOCK6, DOK4, DQX1, DRC11, DSP, DSTYK, DTNB, DTX3L, DUSP10, DVL1, DYNC1LI2, DZIP1, E2F2, E2F7, EAF2, EBF1, ECHDC1, ECHDC2, ECM2, EDNRB, EEF1A2, EFHD1, EFNA1, EFNA5, EGR1, EHD3, EHD4, EHF, EID2, EIF4B, ELF3, ELF5, ELFN2, ELK3, ELMO3, ELMOD3, EMC3, EMP3, ENDOD1, ENHO, ENO3, ENPP1, ENTPD1, EPB41L1, EPB41L2, EPB41L4A, EPB41L4B, EPB41L5, EPDR1, EPHA1, EPHB3, EPHX3, EPM2AIP1, EPN2, EPPK1, EPSTI1, ERAP2, ERC1, ERLIN2, ESF1, ESRP1, ESRRB, ETNK1, EXO5, EZH2, EZR, F13A1, F2RL2, FABP3, FABP4, FAH, FAIM, FAIM2, FAM107B, FAM114A1, FAM167A, FAM171A2, FAM217B, FAM234B, FAM241B, FAM89A, FASN, FBXO10, FBXO24, FCGR1A, FCGR3A, FCGRT, FCHO1, FCHSD2, FCMR, FCRL3, FCRL5, FCRLA, FERMT2, FFAR1, FFAR3, FFAR4, FGD1, FGD2, FGFBP1, FGFR1OP2, FHDC1, FHIP1A, FHL1, FHOD1, FILIP1, FKBP7, FLNB, FMR1, FNBP1, FNDC5, FOLR2, FOLR3, FOXJ1, FOXP4, FREM2, FRK, FSTL4, FUNDC1, FZD7, FZD8, GAA, GALM, GALNT6, GANC, GAPT, GAREM1, GARIN1B, GAS6, GAS7, GATAD2B, GBP2, GBP4, GBP5, GCAT, GCK, GCSAM, GFRA1, GGCX, GGT1, GHITM, GHR, GINS2, GIPC2, GLB1, GLDN, GLI3, GLTP, GLUL, GLYCTK, GMFB, GNA11, GNAI1, GNAO1, GNB4, GNB5, GNG11, GOLGA1, GOLGA7B, GOLM1, GP2, GPAM, GPATCH8, GPBAR1, GPC1, GPD1, GPR141, GPR176, GPR18, GPR183, GPR25, GPR31, GPR65, GPR82, GPRC5B, GPRC5C, GPX1, GPX4, GRAMD1A, GRHL2, GSE1, GSTM1, GSTM3, GTF2H1, GTPBP4, GUCY1A1, GUSB, GZMA, H1-2, H1-4, H2AC12, H2AC14, H2AC17, HACE1, HADH, HADHB, HASPIN, HCRTR1, HDAC6, HDLBP, HEATR4, HEATR5A, HECTD3, HELLS, HELZ, HES2, HEXA, HGSNAT, HHIPL2, HIBADH, HID1, HIKESHI, HIP1, HIPK4, HIVEP1, HIVEP3, HMG20B, HMGA1, HMGB2, HMGCL, HMOX2, HNMT, HNRNPA1, HNRNPA3, HNRNPD, HNRNPH1, HOGA1, HOMER3, HOOK1, HP, HPN, HS1BP3, HS3ST1, HSP90AB1, HSPB9, HSPE1, HTRA1, HVCN1, HYCC2, HYPK, IBA57, ID2, IDH1, IDO1, IDUA, IFI30, IFI35, IFIH1, IFITM1, IFNG, IGF1R, IGSF10, IGSF5, IKZF3, IL15, IL15RA, IL17A, IL17F, IL17RA, IL1R1, IL21R, IL3RA, IL4I1, IL7R, INAFM2, INHA, INPP1, INPP5D, IQCB1, IRF1, IRF2, IRF4, IRF6, IRF7, IRF8, IRF9, IRGQ, IRS1, IRX1, IRX2, IRX3, IRX5, ISCA1, ITGA1, ITGA7, ITGA9, ITGAE, ITGAM, ITGAV, ITGB5, ITGB7, ITPR1, ITSN1, IYD, JADE1, JAK3, JAM3, JCHAIN, JPH1, KANK4, KBTBD6, KBTBD7, KCNAB2, KCNMB1, KCNN1, KCNQ5, KCTD17, KCTD2, KDELR2, KDELR3, KDF1, KDM2B, KDM7A, KDR, KIAA1614, KIAA2012, KIF13A, KIF1A, KIFC3, KLB, KLF15, KLF8, KLF9, KLHDC7A, KLHL13, KLHL21, KLHL3, KLHL4, KLHL40, KRT19, KRT78, KRT79, KYNU, LACC1, LAD1, LALBA, LAMC2, LAMP2, LAMP3, LAPTM4A, LAPTM4B, LARGE1, LCAT, LDHB, LDLR, LDLRAD3, LEMD2, LGALSL, LIPA, LMCD1, LMNB1, LMO2, LOXL2, LPCAT2, LPCAT4, LPO, LRAT, LRATD1, LRFN1, LRP4, LRRC10, LRRC32, LRRC51, LRRC71, LRRC75A, LRRC8A, LRRFIP1, LRRK2, LRRN2, LRWD1, LSM7, LSP1, LSS, LTA, LTBP1, LTBP2, LTC4S, LVRN, LY75, LY86, LYAR, LYPD5, LYVE1, MAB21L1, MACC1, MAD2L2, MALL, MAMLD1, MAP1B, MAP2, MAP2K1, MAP3K21, MAP4K1, MAP7, MAP7D3, MAPK12, MAPK1IP1L, MAPK4, MAPK8IP1, MARCHF2, MAST3, MCTP1, MDFIC2, MEF2B, MEF2C, MEI1, MERTK, MFGE8, MFSD6L, MGARP, MIA, MIB1, MICALL2, MID1, MINDY1, MISP3, MLPH, MLYCD, MMP13, MMP19, MMP28, MNT, MOB3A, MOB3B, MOGAT1, MOSPD1, MOV10, MPC2, MPDZ, MPHOSPH8, MPIG6B, MRC1, MRGPRF, MRPS35, MRPS6, MS4A1, MS4A7, MSMO1, MSRA, MST1, MT1A, MT1E, MTHFD1L, MTHFD2, MTHFD2L, MTHFR, MTMR1, MTMR11, MUC1, MUC13, MUC15, MUC20, MVD, MX2, MXRA8, MYBPC2, MYL9, MYLK3, MYO18B, MYO3A, MYO5B, MYO7A, MYRF, MYZAP, MZB1, NAA10, NAALADL2, NACC2, NAGA, NAGS, NAP1L1, NAPRT, NAPSA, NAXD, NCF1, NCKAP1, NDFIP1, NDRG2, NDRG4, NECTIN3, NECTIN4, NEDD4, NEFM, NEMP2, NEO1, NEU1, NFATC1, NFATC2, NFIB, NFIX, NFYC, NIBAN3, NIPA1, NIPAL2, NIT1, NKIRAS2, NLRC5, NMI, NOL4L, NOLC1, NOP56, NOP58, NPAS2, NPM1, NPR3, NPTX1, NR2F2, NR2F6, NR3C2, NR4A1, NREP, NRG1, NRP1, NRP2, NRROS, NRTN, NRXN2, NSMCE4A, NT5C, NT5C2, NT5DC2, NTN4, NUB1, NUCLEOLIN, NUDC, NUDT22, NYNRIN, OAT, OAZ2, OBSL1, OCRL, ODC1, OGN, OPHN1, OPLAH, OS9, OSBP, OSBPL1A, OSBPL5, OVOL1, P2RY11, P2RY6, P4HA2, PACSIN1, PAEP, PAFAH2, PAH, PAIP2B, PAK4, PAK6, PALLD, PALM2AKAP2, PAPSS2, PARD3B, PARD6B, PARD6G, PARM1, PARP12, PARP14, PARP16, PARP9, PATJ, PAX5, PCDH12, PCDH8, PCMT1, PCSK1, PDCD1LG2, PDE1B, PDE2A, PDE4C, PDE7B, PDGFD, PDLIM5, PDXDC1, PDZD2, PEAK1, PEBP4, PEG3, PELI3, PEX11G, PFKP, PGAM2, PGBD5, PGD, PGM1, PGPEP1, PHACTR2, PHF7, PHLDB3, PIGG, PIGP, PIGR, PIGZ, PIK3C2B, PIK3CG, PIK3R6, PILRA, PINK1, PITHD1, PITPNM2, PKP3, PLA2G15, PLA2G4F, PLA2G5, PLAGL1, PLBD2, PLCD1, PLCE1, PLCG2, PLD3, PLD4, PLEKHA7, PLEKHB2, PLEKHF2, PLEKHG2, PLEKHH2, PLEKHO2, PLIN2, PLIN3, PLOD3, PLPP3, PLPPR3, PLSCR3, PLXDC1, PLXNA2, PLXNB1, PMEPA1, PML, PODXL2, POLD2, POLR1F, POLR2D, POLR3K, POMGNT2, POMT2, POU2AF1, POU2F2, PPARA, PPCS, PPL, PPP1R14A, PPP1R3F, PPP2CB, PPP2R1B, PPP2R5B, PPP3CA, PRKAA2, PRKAG2, PRKCB, PRKG2, PRMT1, PROKR1, PROM1, PROX2, PRR19, PRSS53, PRSS8, PRX, PSAP, PSD3, PSMB10, PSMB8, PSMB9, PSME1, PSME2, PTBP1, PTCD3, PTGR3, PTHLH, PTMA, PTMS, PTP4A3, PTPN2, PTPN21, PTPN22, PTPN3, PTPRR, PTTG1IP, PXDC1, PXDN, PXYLP1, PYROXD2, RAB11FIP5, RAB15, RAB18, RAB25, RAB26, RAB37, RAB3C, RAB3D, RAB3IL1, RABAC1, RAC2, RADX, RALGAPA2, RANBP1, RAPGEF2, RASAL1, RASAL2, RASD1, RASEF, RASSF8, RBM27, RBM34, RBP4, RBPMS, RDH5, REEP3, REPS1, RERE, RET, RETN, RFX5, RGS1, RGS10, RGS16, RHBDD1, RHOBTB3, RHPN2, RIC1, RILP, RIMBP2, RIPK4, RIT1, RNASE1, RNASE4, RNF112, RNF130, RNF207, RNF217, RNF39, RNF43, RNPS1, ROR2, RPL18, RPL18A, RPL21, RPL22, RPL22L1, RPL23, RPL23A, RPL26, RPL27, RPL27A, RPL28, RPL32, RPL34, RPL35, RPL35A, RPL36, RPL36A, RPL37, RPL38, RPL4, RPL5, RPS10, RPS11, RPS12, RPS15, RPS15A, RPS16, RPS21, RPS24, RPS26, RPS27, RPS27A, RPS7, RPS8, RPTN, RRAD, RRP15, RSKR, RSL1D1, RTKN, RTN4, RTP4, RUNX1T1, RUNX3, RUSC2, S100B, S1PR3, SAMD9, SARM1, SATB2, SBF2, SCAMP5, SCARB2, SCD, SCN3B, SDC2, SDC3, SDHC, SDK1, SEC16B, SEC22B, SEC24D, SEH1L, SEL1L3, SELPLG, SEMA3A, SEMA3C, SEMA4D, SEMA6C, SEPTIN11, SEPTIN4, SERBP1, SERINC4, SERINC5, SERPINB9, SERTAD4, SETBP1, SF3A1, SFT2D2, SFXN5, SGPL1, SH3BGRL2, SH3BP4, SH3BP5, SH3D19, SH3GL2, SH3RF3, SH3TC2, SHANK2, SHC1, SHISA4, SHOC1, SHROOM2, SHROOM3, SIK2, SINHCAF, SIRAL2, SIRPB1, SIX4, SIX5, SLAIN1, SLC11A1, SLC11A2, SLC12A8, SLC13A3, SLC16A5, SLC16A7, SLC17A5, SLC19A1, SLC1A3, SLC22A23, SLC23A2, SLC26A6, SLC27A4, SLC28A1, SLC31A1, SLC33A2, SLC34A2, SLC35F5, SLC35G1, SLC38A12, SLC38A3, SLC39A2, SLC39A7, SLC39A8, SLC40A1, SLC43A1, SLC45A3, SLC46A2, SLC48A1, SLC52A2, SLC5A9, SLC60A1, SLC6A12, SLC7A1, SLC7A10, SLC7A4, SLC7A7, SLC9A5, SLC9A7, SLC9B2, SLCO3A1, SLCO5A1, SLX1A, SLX4IP, SMAD7, SMAP2, SMC3, SMPD3, SNRPN, SNTA1, SNTB2, SNW1, SNX11, SNX24, SNX33, SNX5, SNX9, SOST, SOWAHB, SOX10, SOX13, SOX15, SP110, SP2, SPATA46, SPECC1, SPEM1, SPG21, SPIB, SPIC, SPIRE2, SPMIP6, SPNS2, SPP1, SPRYD3, SPSB1, SPTBN2, SPTBN5, SPTLC3, SQOR, SRC, SRL, SRPX, SRRM2, SSH1, SSTR2, ST8SIA1, STAB1, STAC2, STAMBPL1, STAP2, STAT1, STAT2, STIM2, STRA6, STXBP2, STXBP6, SUCNR1, SULT1A1, SUMF1, SUMO3, SUSD1, SVIL, SWAP70, SYDE2, SYNGR1, SYNGR2, SYNM, SYPL1, SYT17, SYVN1, TACR2, TAF4B, TAL1, TALDO1, TANC1, TANC2, TAP1, TAP2, TARP, TAS1R3, TBC1D24, TBC1D2B, TBC1D9B, TBL2, TBX3, TCEA1, TCEA2, TCERG1, TCF4, TCIM, TCN2, TCTA, TEAD1, TEK, TEN1, TENT5A, TENT5B, TESK1, TET1, TEX35, TFAP2C, TFEB, TFF3, TGFBR3, TGM2, TGS1, THBS1, THBS3, THNSL1, THRB, TICAM1, TIFAB, TIMD4, TIPIN, TIRAP, TLCD3B, TLR10, TLR9, TM4SF5, TM6SF1, TMA16, TMBIM6, TMC5, TMCC3, TMEM101, TMEM125, TMEM129, TMEM132A, TMEM135, TMEM139, TMEM158, TMEM17, TMEM170B, TMEM184C, TMEM236, TMEM259, TMEM37, TMEM38A, TMEM40, TMEM43, TMEM45B, TMEM63B, TMEM87A, TMEM8B, TMEM9B, TMOD4, TMPRSS2, TMSB10, TMTC2, TNFAIP2, TNFRSF13B, TNFRSF13C, TNFRSF9, TNFSF11, TNFSF13B, TNKS2, TNS2, TOM1L1, TP53BP2, TP63, TPD52L1, TPD52L2, TPRN, TPST1, TRAPPC4, TRIM26, TRIM27, TRIM3, TRIM32, TRIM34, TRIM38, TRIM5, TRIM7, TRPC1, TRPM6, TSPAN17, TSPAN31, TSPAN32, TSPEAR, TSPYL5, TSSK1B, TSSK2, TSSK4, TTC21A, TTLL7, TUBB1, TUFT1, TVP23B, TXNDC15, TXNDC16, TXNRD1, U2AF1L4, U2SURP, UBA52, UBA7, UBASH3B, UBE2E2, UBE2F, UBTF, UBXN11, UCK2, UEVLD, UFSP2, UGCG, ULK2, UMAD1, UNC119B, UNC13B, UNC5B, UNK, UPF1, USHBP1, USP42, UST, UVSSA, VAT1, VCAN, VIPR1, VKORC1, VLDLR, VMAC, VPREB3, VPS4A, VSIG4, VSTM1, VSTM2L, VWA5A, VWA5B2, VWF, WARS1, WARS2, WDFY2, WDTC1, WFIKKN1, WHRN, WIPF1, WNT10B, WNT11, WSCD2, WWC1, WWTR1, XBP1, XDH, XKRX, XPNPEP2, XRN2, YAP1, YBEY, YES1, YIPF4, YKT6, YOD1, ZACN, ZBP1, ZBTB32, ZBTB34, ZC3H12D, ZCCHC13, ZCWPW1, ZDHHC14, ZDHHC24, ZDHHC7, ZFHX2, ZFP36, ZFYVE9, ZHX3, ZMAT3, ZMIZ1, ZMIZ2, ZMYND15, ZNF185, ZNF219, ZNF274, ZNF296, ZNF394, ZNF404, ZNF428, ZNF548, ZNF608, ZNF821, ZNF827
Column: 40104_2023_890_MOESM6_ESM.xls-Prototheca_vs_healthy-gene_symbol
Caption: and these differences were even more significant for the S. agalactiae-infected group (n = 2,**4**)  Additional file 6: Table S4. List of the DEGs for each experimental comparison

Genes (2161): A2M, AASS, ABCA6, ABCA7, ABCB6, ABCB7, ABCC5, ABCD1, ABCD3, ABCG2, ABHD10, ABHD14A, ABHD14B, ABHD17B, ABHD3, ABHD6, ABHD8, ABITRAM, ABTB3, ACAA2, ACACA, ACAD8, ACADM, ACADS, ACADSB, ACADVL, ACAT1, ACIN1, ACKR3, ACO2, ACOT2, ACOT4, ACP6, ACSF2, ACSS2, ACSS3, ACTA2, ACTN4, ACTR1A, ACVR1, ACVR1B, ACVR2A, ACVRL1, ACYP2, ADAM10, ADAM19, ADAMTS1, ADAMTS12, ADAMTS15, ADAMTS3, ADAMTSL5, ADAP1, ADAR, ADARB2, ADCK1, ADCY4, ADCY5, ADCY8, ADGRE3, ADGRE5, ADGRG3, ADH5, ADIPOR2, ADORA1, ADORA2A, ADORA2B, ADSS1, ADTRP, AEBP1, AFF2, AGA, AGAP1, AGFG1, AGL, AGTPBP1, AHCYL1, AHCYL2, AICDA, AIFM1, AIFM2, AIG1, AKR1A1, AKR1C4, ALAD, ALDH1A1, ALDH6A1, ALDH7A1, ALDOC, ALG10, ALG5, ALG8, ALKBH7, ALOX15, ALPK1, ALS2CL, AMACR, AMBRA1, AMMECR1, AMOT, AMPD3, ANAPC11, ANAPC13, ANAPC16, ANGPTL4, ANK3, ANKRD11, ANKRD29, ANKRD44, ANKRD46, ANKRD50, ANO10, ANO6, ANXA11, ANXA3, ANXA4, ANXA5, ANXA7, AOX1, AP1S1, AP2A2, AP2M1, AP2S1, AP3M1, AP3S1, AP3S2, APEH, APLP2, APOOL, APTX, AQP9, ARFIP1, ARHGAP15, ARHGAP25, ARHGAP27, ARHGAP31, ARHGAP9, ARHGEF12, ARHGEF16, ARHGEF4, ARID4A, ARID4B, ARID5A, ARIH2, ARL1, ARL13A, ARL6IP1, ARL6IP5, ARMC10, ARMC5, ARMC9, ARMH4, ARPC5, ARRDC2, ARSA, ARSB, ARSG, ARSK, ASB16, ASB2, ASL, ASPM, ASRGL1, ASXL1, ATF4, ATF5, ATF7IP, ATG10, ATG16L1, ATG4A, ATG4C, ATL3, ATOSB, ATOX1, ATP11C, ATP12A, ATP1B4, ATP23, ATP2B4, ATP2C1, ATP2C2, ATP5F1A, ATP5F1B, ATP5MC1, ATP5MC3, ATP5PD, ATP5PO, ATP6AP2, ATP6V1A, ATP6V1F, ATP6V1H, ATP8B1, ATRAID, ATXN1, ATXN10, ATXN7, ATXN7L3, ATXN7L3B, AUH, AURKA, B3GALNT2, B3GAT3, B3GLCT, B4GALNT3, B4GALT5, B4GAT1, BABAM1, BACE1, BAG1, BAIAP2, BANK1, BANP, BASP1, BATF, BAZ2A, BBS2, BBS5, BBS9, BCAP31, BCAR3, BCKDHA, BCKDHB, BCL11A, BCL2L1, BCL2L11, BCL3, BCL6, BCOR, BDH2, BEND7, BET1, BEX2, BHLHE40, BICD1, BIN2, BIRC3, BLK, BLTP2, BLVRB, BMI1, BMPR2, BPNT2, BRAF, BRD4, BRK1, BRMS1, BRMS1L, BTBD10, BTBD19, BTBD3, BTLA, BTN1A1, BTRC, C1QL1, C3, CA4, CA8, CAB39, CABCOCO1, CACNA1F, CACNA1I, CACTIN, CACUL1, CALU, CAMK2A, CAMKK1, CARMIL1, CAT, CBR3, CBR4, CC2D1A, CCDC167, CCDC186, CCDC24, CCDC88B, CCDC92, CCIN, CCNB2, CCNB3, CCNC, CCNG1, CCNJL, CCNL2, CCR2, CCR7, CCT6B, CD101, CD163, CD19, CD22, CD274, CD300A, CD300LB, CD36, CD37, CD48, CD63, CD74, CD79A, CD79B, CD80, CD82, CD84, CD86, CDC14B, CDC25C, CDC42BPA, CDC42BPB, CDC50A, CDH23, CDH5, CDIN1, CDK1, CDK17, CDK3, CDK5, CDKN2C, CDKN3, CDON, CEBPB, CELA1, CELSR2, CELSR3, CEMIP2, CENPH, CENPI, CENPL, CENPN, CENPX, CEP120, CEP19, CEP44, CEP57L1, CERS1, CFAP161, CFAP70, CFD, CFP, CFTR, CGRRF1, CHADL, CHD1, CHEK2, CHERP, CHI3L1, CHIC2, CHID1, CHKB, CHMP5, CHPT1, CHRNA2, CHTF8, CIAO1, CIAO2A, CIAPIN1, CIART, CIB1, CIBAR1, CIDEA, CIITA, CISD1, CISD2, CKM, CKS2, CLASRP, CLBA1, CLCC1, CLCN5, CLDN8, CLEC4A, CLEC4D, CLK1, CLK2, CLK3, CLK4, CLMN, CLN6, CLTC, CMAS, CMIP, CMKLR1, CMPK1, CMTM3, CNIH1, CNN2, CNN3, CNPPD1, CNPY4, CNR2, COA3, COG7, COL14A1, COL4A1, COL4A2, COL5A3, COLEC12, COMMD10, COMMD3, COMMD4, COMMD7, COPB1, COPB2, COPG1, COPS5, COPZ2, COQ10A, COQ4, COQ5, COQ8A, CORO1B, CORO6, COX15, COX16, COX5B, COX8A, CPAMD8, CPEB2, CPED1, CPM, CPNE3, CPT1B, CPT1C, CPT2, CR2, CRCP, CREB3L2, CREB3L4, CREBRF, CREG1, CRELD1, CRIPT, CROT, CRTC2, CRYBG1, CRYL1, CRYZ, CS, CSAD, CSF2, CSF2RA, CSF2RB, CSF3R, CSRNP2, CSTF1, CSTF3, CTLA4, CTNNA1, CTNNAL1, CTNNBL1, CTPS2, CTRC, CUEDC1, CUL4B, CXCL3, CXCL5, CXCR1, CXCR5, CYB5A, CYB5B, CYB5R3, CYBRD1, CYP20A1, CYP27A1, CYP2R1, CYP2S1, CYP2U1, CYP2W1, CYREN, CYRIB, CYTH4, DAD1, DAGLB, DAP, DARS2, DBN1, DBT, DCLK3, DCPH1, DCTD, DCTN3, DCTN5, DCXR, DDAH1, DDIT3, DDIT4, DDX39A, DDX39B, DDX3X, DDX59, DECR1, DECR2, DEDD2, DEF8, DEGS1, DENND11, DENND3, DERL2, DFFA, DGKH, DHDH, DHRS9, DHTKD1, DHX32, DHX58, DHX8, DIP2C, DIPK2A, DIXDC1, DLAT, DLD, DLL4, DMAC2, DNAAF9, DNAH7, DNAH9, DNAJB1, DNAJC12, DNAL4, DNASE2, DNMBP, DOC2B, DOCK6, DOK3, DPF3, DPH7, DRAM1, DRC1, DRC11, DSE, DTX3L, DUSP19, DUSP2, DUSP22, DUSP23, DYNC1I2, DYNC1LI1, DYNLL1, DYNLT3, DYNLT4, DYSF, E2F2, E2F3, EBAG9, EBF1, EBF4, EBPL, ECH1, ECHDC1, ECHDC2, ECHDC3, ECHS1, ECI2, ECPAS, ECSIT, EDEM2, EDNRB, EEF1A2, EEF1E1, EEF2K, EFCAB11, EFCAB14, EFCAB7, EFHD1, EFHD2, EFL1, EFR3A, EGR2, EHD1, EHD3, EHD4, EIF2AK3, EIF2B3, EIF4EBP2, EIF5, EIF5A2, ELF5, ELFN2, ELL, ELMO1, ELMOD2, ELMOD3, ELOF1, ELP2, EMC3, EMC4, EMID1, ENDOD1, ENPP1, ENTPD4, EP300, EPB41L4B, EPB41L5, EPHX3, EPM2A, EPN2, EPPK1, EPS8, ERCC8, ERF, ERLIN2, ERMP1, ESRRB, ETAA1, ETFA, ETFDH, ETV3L, EXO5, EXT2, EZH1, EZH2, F2RL2, F5, FAABTP, FABP3, FABP4, FABP5, FADS6, FAH, FAHD2A, FAM107B, FAM110A, FAM114A1, FAM151B, FAM171B, FAM174A, FAM217B, FAM234A, FAM234B, FAM241B, FAM91A1, FAN1, FANCC, FANCL, FAP, FAR2, FARP2, FAS, FASN, FASTKD2, FAT2, FBXL22, FBXO16, FBXW9, FCGR1A, FCGR2B, FCGR3A, FCGRT, FCMR, FCRL5, FCRLA, FDX1, FECH, FEM1B, FES, FFAR2, FFAR3, FGD1, FGD2, FGD3, FGFR1OP2, FGFRL1, FGL2, FH, FHIP1B, FIG4, FIGNL1, FILIP1, FIP1L1, FITM2, FKBP3, FKBP7, FLNC, FLYWCH1, FMNL1, FMO5, FN3KRP, FNBP4, FNDC4, FNIP1, FNTA, FOCAD, FOLR2, FOXA1, FOXS1, FSD1L, FST, FTL, FUCA1, FUS, FXYD4, FYB1, FYN, GAA, GAB3, GABARAPL1, GALE, GALK2, GALM, GALNT6, GAPT, GARIN1B, GAS6, GBP5, GCAT, GCDH, GCHFR, GCK, GCLM, GCM2, GCSAM, GDAP2, GDF1, GDPD3, GFI1B, GFPT1, GFRA1, GFRA3, GGCX, GGH, GHITM, GINM1, GIPC2, GJA5, GJB2, GLB1, GLO1, GLRX, GLRX5, GLT8D1, GLUL, GMEB2, GMPS, GNA11, GNA12, GNA13, GNAI1, GNB4, GNB5, GNG10, GNPAT, GNS, GOLGA1, GOSR1, GOT2, GP2, GPAA1, GPALPP1, GPAM, GPATCH11, GPATCH8, GPD1, GPD1L, GPHN, GPN3, GPNMB, GPR146, GPR153, GPR176, GPR25, GPR65, GPR87, GPRC5B, GPSM3, GPX4, GRB2, GRIPAP1, GRSF1, GSE1, GSK3A, GSKIP, GSS, GSTA4, GSTCD, GSTM1, GSTM3, GSTP1, GTF2B, GTF2H5, GTF2IRD2, GTPBP1, GTPBP10, GUCY2C, GUSB, GYG1, GYS1, GZF1, H2AZ1, H2BC18, HACD2, HACD4, HACE1, HACL1, HACL2, HADH, HADHA, HADHB, HAGHL, HAP1, HARS1, HAT1, HAUS4, HAUS7, HCRTR1, HDAC3, HDAC4, HDAC6, HEATR4, HEATR5A, HELZ, HEPACAM, HERC1, HERC5, HERC6, HERPUD1, HEXA, HEXB, HIBADH, HIC1, HIKESHI, HINT2, HIP1, HIP1R, HIPK2, HIVEP1, HIVEP3, HJURP, HLX, HMBS, HMG20B, HMGCL, HMMR, HMOX2, HNMT, HNRNPH1, HNRNPH3, HOGA1, HOMER3, HPRT1, HSD11B2, HSD17B11, HSD17B14, HSD17B4, HSF2BP, HSH2D, HSPA1A, HSPA6, HSPB8, HTATIP2, HTR1E, HTRA1, HYI, HYKK, IARS2, IBA57, ICA1, ICAM3, ICMT, ID3, IDE, IDH1, IDH3B, IDUA, IFI35, IFIH1, IFIT1, IFIT2, IFIT3, IFITM1, IFITM3, IFNAR1, IFNAR2, IFT122, IFT20, IFTAP, IGBP1, IGSF5, IGSF6, IGSF8, IKBIP, IL11RA, IL15RA, IL17A, IL17F, IL18R1, IL18RAP, IL21R, IL2RA, IL2RG, IL36R, IL3RA, IL4I1, IL4R, IL6R, IL7R, ILRUN, IMMP2L, INAVA, INKA2, INPP1, INPPL1, INSL3, INTS3, INTS7, IPO13, IQSEC1, IRF1, IRF4, IRF7, IRF9, IRS1, ISG15, ISG20, ISOC2, ITFG1, ITGA5, ITGA9, ITGAE, ITGB5, ITGB7, ITSN1, IVD, IYD, JADE1, JAK3, JAML, JCHAIN, JKAMP, JMJD1C, JUN, JUNB, KANK4, KANSL1L, KAT6A, KATNAL1, KATNB1, KCNJ13, KCNJ16, KCNK17, KCNK6, KCNK9, KCNT1, KCTD19, KDELR3, KDM1B, KDM2A, KDM4A, KDM5B, KDM6B, KDM7A, KDSR, KGD4, KIAA0319, KIAA0513, KIAA1614, KIAA2013, KICS2, KLB, KLF2, KLF9, KLHDC3, KLHL10, KLHL13, KLHL22, KLHL23, KLHL3, KLHL4, KLHL41, KLHL9, KMT2C, KMT2E, KMT5B, KPNA2, KPNB1, KPTN, KRT78, KRT79, KRTCAP2, KSR1, L3HYPDH, LACC1, LACTB, LACTB2, LAMP2, LAMP3, LAMTOR2, LANCL1, LANCL2, LANCL3, LAPTM4A, LAPTM4B, LARGE1, LAYN, LCA5, LCTL, LDAH, LDHB, LENG1, LENG8, LEPROT, LGALS1, LGALS3BP, LGALSL, LGMN, LGR6, LIAS, LIMD2, LIPA, LMAN2L, LMBR1, LMF2, LMNB1, LNP1, LNPK, LPCAT2, LPCAT3, LPIN2, LPIN3, LPL, LRAT, LRRC25, LRRC28, LRRC57, LRRC63, LRRC75A, LRRC8A, LRRFIP1, LRRK2, LRRN4, LSM14B, LSM3, LSM4, LSP1, LTA, LTB, LTB4R, LTBP2, LTBP3, LXN, LYPD5, LYPLAL1, LYRM2, LYST, LYVE1, MAD2L1BP, MAFG, MAGI3, MAGIX, MAGT1, MALSU1, MAML2, MAMLD1, MAN2A1, MANBA, MANSC1, MAP2K1, MAP3K14, MAP3K20, MAP3K21, MAPK13, MAPKAP1, MAPKAPK5, MARCHF2, MAX, MBD6, MBNL2, MBP, MCAM, MCCC1, MCEE, MCFD2, MCL1, MCOLN1, MCTP1, MCTP2, MCTS1, MCUB, MCUR1, MDFIC2, MDH1, MDH2, MEA1, MECP2, MED12, MED13L, MED15, MED26, MEF2D, MEGF9, MERTK, METTL15, METTL8, MGST2, MGST3, MIB1, MID1IP1, MID2, MIDN, MIER3, MIMS2, MINPP1, MKKS, MKX, MLF2, MLYCD, MMADHC, MMP13, MMUT, MN1, MNT, MOB1B, MOB3A, MOGAT1, MORC3, MORN2, MOSPD1, MOV10, MPC2, MPDZ, MPHOSPH8, MPV17, MRAS, MRC1, MRPL11, MRPL13, MRPL3, MRPL30, MRPL43, MRPL46, MRPL48, MRPL51, MRPS10, MRPS11, MRPS14, MRPS15, MRPS17, MRPS18B, MRPS21, MS4A1, MSH5, MSL1, MSR1, MSRA, MSRB2, MT1E, MTARC1, MTARC2, MTFMT, MTHFD2L, MTMR11, MTUS1, MTX2, MTX3, MUC13, MUC15, MVB12A, MX2, MXD1, MXD3, MXRA5, MXRA8, MYADM, MYBPC2, MYBPH, MYCBPAP, MYH15, MYLK3, MYO18B, MYO1E, MYO7A, MYOZ1, MYOZ3, MZT1, NAA20, NADK2, NAGK, NAIP, NAPSA, NAT1, NAXE, NCF1, NCKAP1L, NCOR1, NCR1, NCSTN, NDRG2, NDRG4, NDUFA11, NDUFA2, NDUFA8, NDUFA9, NDUFB3, NDUFB5, NDUFB6, NDUFB8, NDUFC2, NDUFS1, NDUFS2, NDUFS3, NDUFS4, NDUFS7, NDUFV1, NDUFV2, NECTIN2, NELFCD, NENF, NFAM1, NFE2, NFU1, NIBAN1, NIF3L1, NIN, NIPAL2, NIPAL4, NIPSNAP2, NISCH, NKAP, NLRC5, NLRP5, NLRX1, NMI, NMNAT1, NMRK1, NNT, NOCT, NOD2, NOS2, NOTCH1, NPC2, NPEPL1, NPL, NPTX1, NR2C2, NR2F6, NR3C2, NRBF2, NRTN, NSF, NT5C2, NT5DC1, NT5DC2, NT5DC3, NT5E, NTN4, NUB1, NUBPL, NUDCD2, NUDT12, NUDT13, NUDT22, NUDT3, NUDT9, NUP210, NUP37, NUP98, NXF1, NYNRIN, NYX, OAS2, OAZ2, OCIAD2, OCRL, ODAD3, ODC1, OGDH, OGFOD3, OOEP, OPHN1, OPLAH, OR52W1, ORMDL2, OSBPL1A, OSBPL5, OSCAR, OSGEP, OSM, OSTC, OTUD1, OXCT1, OXSM, P2RX4, P2RY11, P2RY6, P4HA2, PAAF1, PACC1, PACSIN1, PAH, PAIP1, PAIP2B, PAK6, PAPLN, PARD3B, PARD6B, PARD6G, PARK7, PARM1, PARP12, PARP14, PARP2, PARP3, PARP9, PASK, PATJ, PAX5, PBX3, PC, PCCB, PCDHGC3, PCGF3, PCIF1, PCMT1, PCNX1, PCP4L1, PCTP, PCYOX1, PDCD1LG2, PDE1B, PDE4C, PDE4DIP, PDE6A, PDE6D, PDE7B, PDGFA, PDHA1, PDHB, PDHX, PDIA5, PDLIM4, PDLIM5, PDSS2, PDXDC1, PDZD11, PEAR1, PEBP1, PEBP4, PECAM1, PECR, PEDS1, PEG3, PEMT, PEPD, PEX11G, PEX19, PEX7, PGBD5, PGD, PGLYRP4, PGM1, PGPEP1, PGRMC1, PHACTR2, PHF21A, PHF23, PHKB, PHYH, PI4K2B, PIGF, PIGK, PIGP, PIGQ, PIGS, PIGX, PIK3R5, PIK3R6, PILRA, PIM1, PIMREG, PIR, PITHD1, PKD1, PKD2, PKNOX1, PLA2G12A, PLA2G15, PLAGL2, PLCE1, PLCG2, PLD3, PLD4, PLEKHA1, PLEKHG2, PLEKHO1, PLGRKT, PLIN2, PLIN3, PLOD3, PLPP1, PLPP3, PLPPR2, PLXDC1, PMEPA1, PML, PMM1, PNOC, PNPLA2, POGLUT3, POLDIP2, POLN, POLR2G, POLR3K, POMGNT1, POMT2, PON2, POP4, POU2AF1, POU2F2, PP2D1, PPARA, PPARG, PPFIA4, PPIC, PPIH, PPIP5K1, PPM1L, PPP1CA, PPP1R12A, PPP1R14A, PPP1R16A, PPP1R3B, PPP2CB, PPP2R1B, PPP2R5B, PPT1, PPT2, PRADC1, PRAF2, PRAM1, PRC1, PRDX3, PRELID1, PREPL, PRIM2, PRKAA1, PRKAA2, PRKCB, PRKDC, PRKN, PRMT1, PRODH, PROSER2, PROX2, PRPF38B, PRRC2B, PRRC2C, PRRG1, PRXL2B, PRXL2C, PSAP, PSD3, PSMA1, PSMA6, PSMB5, PSMB7, PSMD1, PSMD2, PSRC1, PSTPIP1, PTDSS1, PTER, PTGDR2, PTGIR, PTGR3, PTHLH, PTK2B, PTOV1, PTP4A3, PTPA, PTPN1, PTPN21, PTPRG, PTPRN, PTTG1, PTTG1IP, PXK, PXMP2, PYROXD2, PYURF, QDPR, QPCTL, R3HCC1L, R3HDM4, RAB20, RAB23, RAB27A, RAB28, RAB3GAP1, RAB3IL1, RAB3IP, RAB6A, RAB7A, RABAC1, RABGGTA, RABL3, RAC2, RACGAP1, RAD51B, RADX, RALGDS, RANBP2, RANBP6, RAP1GAP2, RAP2C, RAPGEF2, RAPGEF3, RARA, RASA1, RASA2, RASAL1, RASEF, RASGRP2, RASSF5, RASSF8, RBAK, RBM43, RBM5, RC3H2, RCBTB2, RCE1, RCN2, RCN3, RDH14, RECQL5, REEP4, REEP5, REEP6, RELA, RELB, RFC2, RFLNB, RFNG, RFX1, RFX2, RGL3, RGN, RGS9, RGSL1, RHBDD1, RHBDF2, RHEB, RHEX, RHOBTB3, RHOG, RHOQ, RHOV, RHPN2, RIC1, RIC8B, RICTOR, RIGI, RILP, RIMBP2, RIPK1, RIPOR2, RMDN1, RMDN2, RNASE2, RNASE4, RND2, RNF115, RNF130, RNF144B, RNF145, RNF150, RNF170, RNF20, RNF227, RNF24, RNF26, RNPEP, RPA1, RPGRIP1L, RPL36, RPN2, RPUSD4, RRAD, RRP9, RSAD2, RSU1, RTL5, RTN3, RTN4, RUNX3, RUSC1, RUSF1, RWDD2A, RXYLT1, S100A11, S100A4, S100B, S1PR1, S1PR3, S1PR4, S1PR5, SACK1C, SACK1D, SACK1H, SAFB, SAFB2, SAG, SAMD9, SAMM50, SAR1B, SARS1, SAT2, SATB2, SBF2, SBNO2, SCAMP2, SCAMP5, SCARB2, SCARF2, SCCPDH, SCD, SCFD2, SCML2, SCN2A, SCN2B, SCN3B, SCOC, SCP2, SCPEP1, SCUBE3, SDC2, SDHA, SDHB, SDHC, SDHD, SDS, SEC11C, SEC23A, SEC24B, SEC24D, SEC31B, SEL1L3, SELENBP1, SELL, SELP, SELPLG, SEMA3A, SEMA4D, SENP2, SEPTIN2, SEPTIN4, SEPTIN5, SERINC2, SERP1, SERPINB9, SERPIND1, SERPINF1, SETD4, SF1, SFT2D1, SFT2D2, SFXN3, SFXN5, SGCB, SGF29, SGMS1, SGPL1, SH2B2, SH2D3C, SH3BGRL2, SH3BP2, SH3GL2, SH3RF3, SH3TC2, SH3YL1, SHMT1, SHTN1, SIAE, SIGLEC10, SIK2, SIL1, SIRPB1, SKI, SLA, SLAMF1, SLAMF6, SLC12A5, SLC13A4, SLC16A12, SLC16A6, SLC17A5, SLC1A3, SLC20A1, SLC22A4, SLC25A11, SLC25A17, SLC25A28, SLC25A40, SLC25A43, SLC2A1, SLC2A13, SLC2A3, SLC2A4RG, SLC30A6, SLC30A9, SLC31A1, SLC33A1, SLC33A2, SLC34A2, SLC35A1, SLC35C1, SLC35E1, SLC35F5, SLC35G1, SLC35G2, SLC35H1, SLC36A4, SLC38A12, SLC38A3, SLC38A6, SLC39A11, SLC39A2, SLC39A3, SLC39A9, SLC40A1, SLC45A4, SLC46A1, SLC48A1, SLC4A4, SLC50A1, SLC52A2, SLC6A12, SLC6A2, SLC6A9, SLC7A1, SLC7A10, SLC9A7, SLC9A9, SLCO2B1, SLCO5A1, SLX4, SLX4IP, SMAD2, SMAD5, SMAD7, SMDT1, SMG6, SMIM14, SMPD3, SMYD4, SNAPIN, SNN, SNRPN, SNTA1, SNTB2, SNX20, SNX3, SNX5, SOBP, SOCS1, SOCS3, SOD1, SORBS3, SORD, SORL1, SORT1, SOWAHB, SP110, SP140L, SP2, SPACDR, SPAST, SPATS2L, SPDEF, SPEM1, SPG11, SPG21, SPIB, SPIC, SPP1, SPR, SPTBN4, SPTBN5, SPTLC1, SPTLC3, SPTY2D1, SRD5A3, SRGAP1, SRP14, SRP54, SRPK2, SRPX, SRRM2, SSC5D, SSH2, SSH3, SSR3, ST3GAL3, ST3GAL4, ST6GALNAC4, STAC2, STAP2, STARD5, STARD6, STARD7, STAT2, STAT3, STAT5B, STAU1, STEAP4, STK10, STK16, STK32C, STK38, STK38L, STK4, STMP1, STON2, STPG1, STRADB, STT3A, STT3B, STX11, STX17, STX3, STX6, STX8, STXBP6, STYXL1, SUCLA2, SUCLG1, SUCLG2, SUGCT, SUGP1, SUGT1, SULT1A1, SUMF1, SUMO3, SUPT6H, SURF1, SVBP, SYCP3, SYNGR1, SYNM, SYT17, SYT4, SYT7, TAB2, TAF4, TANGO6, TANK, TAP2, TAPBPL, TARM1, TARS1, TARS2, TBC1D12, TBC1D13, TBC1D14, TBC1D16, TBC1D19, TBC1D24, TBC1D32, TBC1D9, TBCB, TBXAS1, TCF4, TCN1, TCN2, TCTA, TCTN2, TDRD10, TEC, TEK, TEKT3, TEN1, TENT5B, TEP1, TET2, TET3, TEX261, TEX35, TFF3, TGFA, TGFBR3, TGM2, TGS1, THBD, THBS1, THEMIS2, THNSL1, THNSL2, THRB, TIAM2, TIFAB, TIMM8A, TIMP4, TIPRL, TLCD3B, TLE3, TLN2, TLR9, TM2D1, TM7SF3, TM9SF2, TMCC1, TMCO1, TMED2, TMED3, TMED4, TMED7, TMEM119, TMEM128, TMEM132E, TMEM134, TMEM135, TMEM140, TMEM147, TMEM14C, TMEM156, TMEM167A, TMEM17, TMEM192, TMEM198, TMEM205, TMEM223, TMEM229B, TMEM236, TMEM237, TMEM243, TMEM25, TMEM254, TMEM260, TMEM267, TMEM38B, TMEM60, TMEM63B, TMEM68, TMEM70, TMEM80, TMEM87A, TMEM8B, TMEM9, TMEM9B, TMLHE, TMTC1, TMX3, TMX4, TNFAIP2, TNFRSF11A, TNFRSF13B, TNFRSF13C, TNFRSF25, TNFRSF8, TNFSF8, TNIK, TNIP1, TNIP3, TNNI3, TNPO1, TNPO3, TOM1L1, TOMM5, TPBGL, TPCN1, TPD52, TPD52L1, TPP1, TPST1, TRAF3, TRAF3IP2, TRAM1, TRANK1, TRAPPC1, TRIAP1, TRIB1, TRIM32, TRIM36, TRIM41, TRIM45, TRIM7, TRPC3, TRPV2, TRPV6, TSC22D2, TSHZ1, TSLIG3A, TSN, TSPAN12, TSPAN17, TSPAN2, TSPAN5, TSPAN9, TSPYL2, TSSK1B, TTC23L, TTC39A, TTC8, TTC9, TTLL10, TTYH1, TUBA1B, TUBA1C, TUBA8, TUT7, TWF1, TXN, TXNDC12, TXNDC15, TXNDC2, TXNRD1, TXNRD2, TYRO3, U2AF1L4, UAP1L1, UBA5, UBA52, UBA7, UBALD2, UBAP1, UBASH3B, UBE2B, UBE2H, UBE2L6, UBE2Q2, UBE2S, UBE2T, UBE3B, UBL4A, UBR1, UBR3, UBTF, UCHL5, UEVLD, UFC1, UGCG, UHMK1, ULK1, ULK2, ULK4, UNC13B, UNC5B, UNC93A, UNK, UPF2, UQCC1, UQCC2, UQCC5, UQCR10, UQCRC2, UQCRFS1, UROD, UROS, USHBP1, USP18, USP32, USP42, USP46, UST, UVRAG, VAC14, VAMP2, VANGL1, VAPB, VAT1, VAT1L, VAV1, VCP, VDAC1, VDR, VEGFA, VEGFB, VIPR1, VKORC1, VKORC1L1, VMA21, VMAC, VNN2, VOPP1, VPS26C, VPS28, VPS29, VPS33A, VPS35, VPS36, VPS37B, VPS45, VPS4A, VSIG4, VSIR, VWA3B, VWA5A, VWA8, WAS, WBP1, WDFY2, WDR11, WDR19, WDR20, WDR35, WDR45, WDR47, WDSUB1, WHR1, WIPF1, WIPF2, WLS, WSB1, WSCD2, WTAP, XAF1, XIAP, XPNPEP2, XPO6, XXYLT1, YBEY, YIF1A, YIPF1, YIPF5, YIPF6, YJU2B, YKT6, YPEL3, YWHAQ, ZBTB17, ZBTB2, ZBTB32, ZC3H6, ZCCHC13, ZCCHC17, ZCWPW1, ZDHHC12, ZDHHC21, ZDHHC24, ZDHHC6, ZFAND2A, ZFP30, ZFP36, ZFPL1, ZFYVE21, ZFYVE26, ZHX1, ZHX2, ZHX3, ZMAT3, ZMIZ1, ZMIZ2, ZMPSTE24, ZMYND15, ZNF174, ZNF217, ZNF219, ZNF236, ZNF292, ZNF296, ZNF341, ZNF383, ZNF404, ZNF473, ZNF507, ZNF526, ZNF548, ZNF592, ZNF668, ZNF674, ZNF704, ZNF827, ZNFX1, ZSWIM7, ZYG11B
Column: 40104_2023_890_MOESM6_ESM.xls-S_agalactiae_vs_healthy-gene_symbol
Caption: and these differences were even more significant for the S. agalactiae-infected group (n = 2,**4**)  Additional file 6: Table S4. List of the DEGs for each experimental comparison

Paper: PMC10320993 (part 1 of 2)
